Paper: PMC6374403
Source: Rummagene, which extracts columns of genes from supplementary tables. Genes are given as human symbols even where the study used another organism, and not in the table's order.

Column: 41598_2018_Article_38315.nxml--Gene
Caption: mutations identified (Suppl. Table 4). Among them, 18 mutations were shared with HCB-514 (Table **2**)  Somatic non-silent mutations found in both HCB-514 and tumorGUK1ARHGAP25PCDHGA10RSBN1LTGFBR1PARGANKS1BSSH1BRCA2THBS1TGM5SHKBP1SMOXCD93COL6A1IL17RACLTCL1CCDC22
Genes (18): SMOX ARHGAP25 CLTCL1 TGM5 GUK1 THBS1 SSH1 TGFBR1 SHKBP1 ANKS1B IL17RA PCDHGA10 PARG CCDC22 BRCA2 RSBN1L CD93 COL6A1

Column: 41598_2018_38315_MOESM1_ESM.docx-1-Gene
Caption: From March 20**1**  Supplementary material
Genes (89): IL17RA ZNG1A TUBB8 HPS3 DMD WDR47 RDH13 COL6A1 HDAC8 KALRN CUBN SHKBP1 ANKRD36C SLC46A1 PARG BAG3 GPHRA KIF18A RIOK3 CCDC22 HYDIN LMBRD2 MALRD1 RTL4 ANKS1B EOMES NUP62 TMED10 RSBN1L ZNF385D ZBBX ARHGAP25 NEGR1 ROBO2 SSH1 BTN1A1 BRCA2 ANK3 ANKH TGFBR1 OR10H3 IRX2 ARHGAP17 GLA TRHDE OR7C1 SIGLEC11 THADA PRPF8 AGXT2 STX10 CLTCL1 BDH1 MSL3 PCGF2 MFAP4 CCNT1 XPO5 TENM1 FNDC1 SACK1H EXPH5 GUK1 BMPER SEMA7A CD93 NUP50 ICE1 PCDHGA10 SMOX PMFBP1 ENPP2 THBS1 MAPK4 PKD2L1 KIAA1671 VCX2 ANKRD11 ABHD17A TGM5 FPR3 ARHGEF10L ZNF148 ULK2 BTBD17 GPR20 ATP13A5 DNAH14 ST6GALNAC1

Column: 41598_2018_38315_MOESM1_ESM.docx-2-Gene
Caption: From March 20**1**  Supplementary material
Genes (63): ELMO3 PDE3B THBS1 ABCE1 NHP2 OR7C1 SNAI2 ZNF709 EOMES PMFBP1 TGM5 GPAT2 PCDHGA10 RSBN1L GPR20 BTBD17 WIF1 TGFBR1 GUK1 WBP4 GOLGA4 ARHGAP25 LYPLAL1 IL17RA ANKS1B COL6A1 CCDC22 RYK LRRIQ4 MXRA5 PPEF1 BRCA2 SMOX FILIP1L CLTCL1 SLC46A1 CD93 KALRN HSF5 PAK5 AGXT2 DNAH14 DMGDH FPR3 LEFTY1 MITD1 CCNT1 PARG DNAH12 SHKBP1 CCDC88B UPF3B BAZ2B PPARGC1A ALG10B LAP3 ZNF845 SSH1 SLC25A24 ARSJ VCX PPP2R3A NPIPA5
